Paper: PMC10011742
Gene lists read by software from the paper's tables and supplementary files (Rummagene). Names were converted to human gene symbols, whatever the organism studied; row order is not kept.

Column: mmc2.xlsx-Table_S2-Unnamed_2
Caption: PSI levels for AS events mapping to SF3B3, KDM6A (UTX), and ATP5F (refer to **Table S2**)  Table S2. Feature-clusters of top alternative splicing events in observation-clusters, related to STAR MethodsTop 15 alternative splicing events per latent dimension with high correlation were grouped in 11 feature-clusters using hierarchical clustering based on Ward’s criterion. These feature-clusters were investigated per each observation-cluster to characterize informative changes across observation-clusters
Genes (193): ABI1 ACADVL ACSL1 ACTR3 ADD3 ADIPOR1 AGFG1 AGTPBP1 AKNA ANKRD13D ANP32A AP3S1 ARAF ARFGEF1 ATP11B ATP2B4 ATP5PB ATP8B4 BIRC2 BIRC6 BLOC1S6 BLTP2 BRK1 BTAF1 CALCOCO2 CAPRIN1 CAPZA1 CAPZA2 CAST CBX3 CD55 CDC37 CELF2 CHD2 CHD4 COX6B1 CUL3 CYBB DDX21 DDX27 DDX6 DENND4A DNAJA1 DNAJC7 ECPAS EIF3A EIF4A2 EIF4G2 EIF4H EIF5 ELOVL5 EPS15 ETF1 FAU FGD3 FNDC3B FRYL FUBP1 GIT2 GLUL GPCPD1 H2AZ2 HDGF HERC1 HK1 HNRNPC HNRNPH1 HNRNPK HNRNPR HPS4 HSPA9 IKZF1 ILF2 IRF1 ITSN2 IVNS1ABP JAK1 JMJD1C KANSL2 KARS1 KAT7 KDM2A KDM3B KDM6A LAPTM5 LBR LGALS3 M6PR MACROH2A1 MANBA MAPK14 MAPKAPK3 MARK3 MBTPS1 MDM2 MIA3 MKRN1 MPHOSPH9 MYO1F NAMPT NAP1L1 NAP1L4 NBN NCF2 NDUFV2 NFKBIA NIN NIPBL NONO NSD1 NSD2 NUP58 NUSAP1 PABPC1 PCM1 PDCD10 PHF3 PIAS1 PICALM PIKFYVE PLAC8 PLEK PPHLN1 PPP1R9B PRPF3 PSMA1 PSMA4 PSMB4 PSME4 PTK2B PTP4A2 RAB10 RAB6A RALY RANBP2 RBM5 RCOR1 RIOK3 RNASEH2B RNF138 RO60 RPL4 RPS6KA1 RSRC2 SAMSN1 SEC24C SEC31A SEC61A1 SF3B3 SLC71A1 SLTM SMC5 SMCHD1 SMG5 SMU1 SNX5 SP100 SREK1 SRSF10 SRSF5 STK4 STOM SUPT4H1 SUZ12 TAF9 TAX1BP1 TCP1 TFDP2 TFRC TM9SF2 TMPO TRAPPC10 TXNL1 UBAP2L UBE2G1 UBE2L3 UBE2Q1 UBE2Q2 UBR5 USP12 USP15 USP24 USP33 WAPL WDR1 XPO7 XRN2 YME1L1 YY1AP1 ZNF207 ZNF451 ZNF644 ZZEF1
